Paper: PMC11669577
Gene lists read by software from the paper's tables and supplementary files (Rummagene). Names were converted to human gene symbols, whatever the organism studied; row order is not kept.

Column: fcvm-11-1429387.nxml-Table_1-Gene
Genes (9): IFRD1, PRKAR1A, PRKDC, PSAP, RIPK3, SAMSN1, SCCPDH, SDCBP, VNN1

Column: fcvm-11-1429387.nxml-Table_1-Gene_1
Genes (7): ACSL1, ACSL4, BTBD1, GUK1, RPS15, STAG2, ZNF281
